Paper: PMC7904554
Source: Rummagene, which extracts columns of genes from supplementary tables. Genes are given as human symbols even where the study used another organism, and not in the table's order.

Column: 204_2020_Article_2953.nxml--Name
Caption: The Netherlands. The PCR conditions consisted of an initial denaturation of 95 °C for **1**  Primer sequences used for qPCRForwardRPL27OCT4NANOGFOXA2SOX17CXCR4GSCCDX2KRT20KLF5IFABP2VIL1SOX9LGR5LYZMUC2CHGAFOXF1VIMACTA2CYP1A1CYP1A2CYP1B1CYP2B6CYP2C9CYP2C19CYP2D6CYP2J2CYP3A4CYP3A5AHRCARPXRCES1CES2SULT1A1SULT1A3SULT1B1SULT1E1SULT2A1UGT1A1UGT1A10UGT1A7UGT1A8UGT1A9UGT2B17
Genes (44): ACTA2, AHR, CDX2, CES1, CES2, CHGA, CXCR4, CYP1A1, CYP1A2, CYP1B1, CYP2B6, CYP2C19, CYP2C9, CYP2D6, CYP2J2, CYP3A4, CYP3A5, FOXA2, FOXF1, GSC, KLF5, KRT20, LGR5, LYZ, MUC2, NANOG, NR1I2, POU5F1, RPL27, SOX17, SOX9, SULT1A1, SULT1A3, SULT1B1, SULT1E1, SULT2A1, UGT1A1, UGT1A10, UGT1A7, UGT1A8, UGT1A9, UGT2B17, VIL1, VIM

Column: 204_2020_2953_MOESM1_ESM.docx-0-Gene; 204_2020_2953_MOESM1_ESM.docx-1-Gene; 204_2020_2953_MOESM1_ESM.docx-2-Gene; 204_2020_2953_MOESM1_ESM.docx-3-Gene; 204_2020_2953_MOESM1_ESM.docx-5-Gene
Caption: Supplementary file1 (DOCX 1294 kb)
Genes (8): CYP1A1, CYP1B1, CYP2B6, CYP2C19, CYP2C9, CYP2J2, CYP3A4, CYP3A5

Column: 204_2020_2953_MOESM1_ESM.docx-4-Gene
Caption: Supplementary file1 (DOCX 1294 kb)
Genes (23): AHR, CES1, CES2, CYP1A1, CYP1A2, CYP1B1, CYP2B6, CYP2C19, CYP2C9, CYP2J2, CYP3A4, CYP3A5, NR1I2, RPL27, SULT1A1, SULT1A3, SULT1B1, SULT1E1, SULT2A1, UGT1A1, UGT1A10, UGT1A8, UGT2B17
